Paper: PMC8018400
Source: Rummagene, which extracts columns of genes from supplementary tables. Genes are given as human symbols even where the study used another organism, and not in the table's order.

Column: IPHB_59_1900879.nxml--Gene_Symbol
Caption: (related scores ≥ 5) for AD in the GeneCards database (Stelzer et al. 2016) (**Table 1**)  The information for the 17 AD relevant target genes of FuziADRB3ARCHRM1CHRM3GABRA1GABRA4GABRA5GABRB3GABRDGABRG2GRIN1HTR2AMAPK1NOS1NRG1PDE5ASLC6A2
Genes (12): GABRA5, ADRB3, HTR2A, SLC6A2, AR, GABRA4, NRG1, PDE5A, GABRG2, GABRA1, GABRD, GABRB3
